Source: Rummagene, which extracts columns of genes from supplementary tables. Genes are given as human symbols even where the study used another organism, and not in the table's order.

Genes (8): AKR1C3 NCAPH GZMB PRG3 SFTPC CXCR4 SFTPB SFTPA1
Column: phy2-2-e12066.nxml--Official_symbol
Caption: Genes differentially upregulated by aldosteroneGALK1CITCHTF18SCYL1DDX19ASMARCAL1DAKMCM7TWF2ABL1MCM4ITPK1MCM5MAST3ACTR5HSP90AA1ACSM2BYARSTRIP13MAP3K1SEPHS1TK1FBXO18CCT3CDC6MARSATP8B2UBE2E1DHX32ABCB1HK2HK1VPS4ACDK2

Genes (33): MCM5 CDK2 VPS4A MAST3 CCT3 CIT TKFC DDX19A HK2 MCM7 MCM4 YARS1 HSP90AA1 CHTF18 ABL1 SCYL1 ACTR5 GALK1 FBH1 ACSM2B HK1 SEPHS1 ITPK1 TK1 TRIP13 UBE2E1 SMARCAL1 TWF2 CDC6 DHX32 ABCB1 ATP8B2 MAP3K1
Column: phy2-2-e12066.nxml--ATP_binding

Paper: PMC4187571
